Source: Rummagene, which extracts columns of genes from supplementary tables. Genes are given as human symbols even where the study used another organism, and not in the table's order.

Genes (8): ALKBH5, CBLL1, METTL14, METTL16, METTL3, VIRMA, WTAP, ZC3H13
Column: main.nxml-Table_1-Plant_effector

Paper: PMC11897454
